Gene lists read by software from the paper's tables and supplementary files (Rummagene). Names were converted to human gene symbols, whatever the organism studied; row order is not kept.

Genes (177): AASDH, ACTN4, ADAM17, ADAMTS17, ADGRB2, AKAP11, AKAP6, AKT3, ANK2, AP1B1, ARID1A, ARID1B, ARIH2, ASTN2, ATG14, ATG4B, ATG5, ATP2B4, ATP6V0A1, AVIL, BICRAL, BLTP3A, BRPF3, CAMKK2, CASD1, CCDC127, CCND3, CEP170, CEP85L, CHD7, CLEC16A, CLIC4, CLTA, COA1, COBL, COQ10A, COXFA4L2, CRACD, CRACR2A, CREB5, CRTC1, CSMD2, CTDSP2, DDIT3, DIP2B, DNAH8, DOCK1, DPF2, DSTN, DYNC1LI1, EGFR, EIF4A1, ENTPD7, FAABTP, FAM13C, FAM149B1, FAM168A, FARS2, FGD4, FGFR3, FKBP8, FOCAD, FRS2, GALNT17, GATAD2B, GPLD1, GSAP, GTF2H3, HDAC1, HIBADH, HOPX, HOXC10, HOXC6, JAZF1, JMJD1C, KDM2A, KDM2B, KIF1B, KRIT1, LANCL2, LHPP, LRP5, MAP3K13, MDGA1, MDM2, MED15, MEF2D, MFSD6, MIIP, MLLT3, MPHOSPH9, MRC2, MTF1, MTOR, MYO18B, NAA15, NAA30, NAA60, NBPF3, NCOR2, NEGR1, NFASC, NFX1, NOC4L, NR3C1, NUCKS1, NUDT16L1, NUDT2, OS9, PATL1, PCDHGC3, PDZRN4, PGD, PIGG, PLEKHM2, PPFIA2, PPP6C, PSMD1, PSPC1, PUM2, R3HDM2, RAP1B, RAVER1, RBFOX2, RHOJ, RPL41, RPS6KC1, RREB1, RTTN, SCAF1, SDC4, SETD1B, SF3B3, SHB, SIAE, SKI, SLC11A2, SLC16A7, SLC22A23, SLC25A26, SLC2A13, SLC39A3, SLC39A9, SOBP, SP4, SPRED2, SPRING1, SRP68, SSR1, TAOK1, TBC1D14, TBC1D30, TDRD3, TFEB, THRA, TM7SF3, TMEM120B, TNRC6A, TSFM, TXN, UBAP2, UBE4B, USP15, USP49, VASN, VWC2, WASHC4, WBP1L, WDR59, WSB1, YARS1, YEATS4, ZC3H18, ZC3H4, ZMAT5, ZNF544, ZNF610
Column: Table_2.XLS-Table19_geneFusion-Gene_A
Caption: 144 fusion genes in HX-1 cluster and 284 fusion gene in HX-2 (Figure 4O, **Supplementary Table 2**)  Click here for additional data file

Genes (179): ADK, AP1M2, AP2A1, ARHGAP10, ARHGDIG, ASB9, ASCC2, ATG16L2, ATP23, AVIL, BATF2, BCL2L13, BEND5, C12orf42, C6orf52, C6orf89, CALCRL, CAMP, CAMTA1, CCDC127, CCT3, CD37, CHMP1A, CMYA5, COMT, CPM, CPT1C, CRYL1, CTDSP2, CXCL17, DAAM2, DCUN1D4, DDX19B, DHX37, DIP2B, DMD, DNER, DOCK6, DPCD, DPY19L2, DTX3, DTYMK, EEF1E1, EGFR, EGLN3, EP400, EPHB2, EPYC, ESD, FAHD1, FAM149B1, FANK1, FERRY3, FUT8, G2E3, GADL1, GCSAML, GLI1, GLIPR2, GNGT1, GNS, GPNMB, GSDMA, HECW1, HIP1R, HMHB1, HS3ST4, HTRA3, HYLS1, IDE, IL32, IMMT, IZUMO3, KCNH2, KCTD20, KDM2B, KEAP1, KIF5A, KLHL26, KSR2, LDAH, LGALS2, LGR5, LINGO2, LPAR1, LRRC66, LRRK2, LRRN2, LYST, MAPK4, MB, MDM2, MED1, MED18, MOB3B, MPHOSPH9, MRPS31, MYG1, NACA, NCF4, NDST3, NFASC, NMU, NR2C1, NRBF2, NTRK1, NUP107, PCBP2, PDCL2, PDSS2, PFKM, PGC, PHOSPHO1, PLOD1, PM20D1, POLA2, PPM1H, PPP1R9A, PRELP, PRKCB, PTK7, PYM1, QKI, RAB20, RALA, RARA, RBFOX1, RND2, RNF19B, RNF31, ROS1, SDS, SERINC2, SF3A3, SGSM3, SGTA, SLC1A6, SLC35E3, SNX29, SPCS1, SPINDOC, SPINK2, SPMIP3, SPMIP6, SRRM4, SSU72, STARD9, STYXL1, SUFU, SUGCT, SYT12, SYTL3, TACC3, TAF8, TDP2, TECTA, TERT, TIAM2, TMBIM6, TMEM217, TMEM222, TMEM51, TNFRSF21, TNFSF18, TOX, TRAPPC6A, TSPAN31, TSPAN8, TTLL3, TTLL5, TXNDC11, TXNDC12, UBE2R2, UBE4B, USP5, VWC2, YWHAQ, ZDHHC5, ZRANB2
Column: Table_2.XLS-Table19_geneFusion-Gene_B
Caption: 144 fusion genes in HX-1 cluster and 284 fusion gene in HX-2 (Figure 4O, **Supplementary Table 2**)  Click here for additional data file

Paper: PMC7726196
